Source: Rummagene, which extracts columns of genes from supplementary tables. Genes are given as human symbols even where the study used another organism, and not in the table's order.

Genes (99): FKBP1A, ATP5F1C, GJB1, STING1, EZH2, CDK9, MLKL, NFKBIA, AURKC, SIRT6, RIPK1, RALBP1, AXL, STUB1, TP53I3, RELA, PGLYRP1, SLC39A7, GSDMD, AIFM1, LZTS3, SFTPA1, GSK3B, ZBP1, TNF, FADD, FASN, FNDC5, IPMK, TNFAIP3, PRKAA2, PANX1, FNDC4, DIABLO, MAPK14, TIMM50, RB1, GNLY, CASP8, NFKB1, TRAF2, PRKAA1, HSPA5, FASLG, DAPK1, SIRT5, CFLAR, FAS, PITPNA, SIRT3, UCHL1, MYC, TNFRSF1A, PDCD6IP, RIPK3, PPP1R3G, NAT2, KLHDC10, TXN, SERTAD1, SIRT2, BRD4, SLC25A37, TNIP3, TRAF5, TRPM7, ITPK1, TNIP1, CASP6, CXCL5, TP53, HTRA2, USP22, TNFSF10, MERTK, PTGES3, DNM1L, CDC37, HSP90AA1, MAP3K7, CD274, FLOT2, HMGB1, XIAP, TRPC6, PARP1, CYLD, NGFR, BIRC2, BCL2, TYRO3, FMR1, FLOT1, PRKN, METTL3, PELI1, SPATA2, CHMP4B, NFE2L2
Column: peerj-12-16616-s003.docx-0-Table_S1_Necroptosis-related_gene_list
Caption: we searched the GeneCards database (https://www.genecards.org) for the keyword ‘necroptosis’ and obtained 614 NRGs (**Table S1**)  Necroptosis-related gene list  Click here for additional data file

Genes (94): AIM2, CCL2, TNFRSF10B, TRIM24, RHOXF2, CBL, ACVR1B, SRC, MAPK8, TNFSF12, TLR3, CD74, C9, PTEN, LAMP2, BCL2L1, SGK1, IL1A, CHMP1A, AIFM2, PADI4, GPX4, TBK1, CTSB, MAPK1, ZNF7, PLK1, OGT, CASP10, AURKA, MIF, CXCL1, MKRN1, CDKN2A, TNFRSF10A, C7, HGF, AFP, CASP2, SOAT1, VIL1, IFNB1, RCN1, ACHE, STAT3, BMI1, UHRF1, PGAM5, EGR1, FPR1, CTSH, TP63, BBC3, CDC7, BID, SP1, DPEP1, MEFV, CLEC7A, NOX4, CD40LG, TGFBR1, ATG5, TRADD, ID1, BRAF, MTOR, GSK3A, MYH9, SQSTM1, GSN, OTULIN, ESR2, CERK, MPRIP, SHARPIN, CHL1, CTSL, ANXA1, KIAA1191, HPRT1, FAP, PAK1, AVEN, UBR2, RARG, TNFRSF21, TMEM263, C5, NFAT5, PYGM, KL, CTSD, C6
Column: peerj-12-16616-s003.docx-0-Table_S1_Necroptosis-related_gene_list_1
Caption: we searched the GeneCards database (https://www.genecards.org) for the keyword ‘necroptosis’ and obtained 614 NRGs (**Table S1**)  Necroptosis-related gene list  Click here for additional data file

Genes (102): LEF1, IDH1, GJA1, IKBKG, HNRNPA1, RPS19, PFKL, YWHAE, H1-5, PRPS1, SLC25A1, TNIP2, BAX, MAPKAPK2, RANBP2, DDX3X, TICAM1, YWHAG, TPM3, APC, EEF2, ACTB, FLT3, MYO6, TNNT2, SLC16A1, EIF2AK3, RBCK1, IKBKE, MYH14, HIF1A, C20orf204, BIRC3, TPM1, KRT5, AGFG1, NLRP3, BUB1B, ZNF391, BNIP3, IL4, RPL5, HNRNPA2B1, TNFRSF1B, NQO1, FLNC, DRD2, CAD, MIB2, IKBKB, NUP214, KIF11, PIKFYVE, SOX17, CASP1, KRT14, BAP1, VIM, RNF31, TSC2, EPAS1, UBC, VCP, JAK1, DSTYK, BECN1, TAB1, IRAK1, NPM1, CTSS, PRDX1, PINK1, ATP2A1, TAB3, AHR, XBP1, HSPA9, EGFR, SLC25A13, HMOX1, CHUK, HSPA4, TRAF3, G6PD, KRT18, H1-10, TNFRSF25, KRT1, TAB2, KRT8, MAPK3, LRP1, HSP90AB1, NOD2, EIF2A, DIRAS3, HSPD1, IDH2, BDNF, MMP13, HSPA8, RPL11
Column: peerj-12-16616-s003.docx-0-Table_S1_Necroptosis-related_gene_list_2
Caption: we searched the GeneCards database (https://www.genecards.org) for the keyword ‘necroptosis’ and obtained 614 NRGs (**Table S1**)  Necroptosis-related gene list  Click here for additional data file

Genes (102): RPS10, PABPN1, EIF4EBP1, XRN2, EMD, KLF6, FUS, XRCC6, HSPA1A, SLC25A5, RPL27, RBMX, LGALS1, ARHGEF2, RPL13A, AHSG, RIPK2, RPL13, TUFM, CALM3, RPS27, TUBA1B, OPTN, COXFA4, COPB2, EEF1A1, ACTC1, KRT6A, CADM1, TUBB4A, RPS14, KRT10, RPS6, TCOF1, PKP2, RPL7A, S100A4, TCP1, RPS3, RPL22, CALM2, XRCC5, TPM2, LGALS3, TRAF6, NSUN2, PPP1CB, RPS24, PPM1B, PSMA3, PARK7, RPS17, TANK, TNFRSF8, GBE1, KRT19, PKM, SLC30A9, ASIC1, UBE2D3, TUBA1C, KRT7, PABPC1, UGDH, S100A6, CALM1, HNRNPU, RPL15, MYO5A, UTP11, ULK1, PLEC, CALU, ATF4, CLTC, TET2, MAP1B, VDAC2, RPS20, SFPQ, KRT16, PCM1, TUBA4A, UBE2L3, RPL35, PRSS1, NRIP1, LITAF, DDX5, CCT5, COPA, TRIM28, TUBB4B, AFG3L2, FLII, KHDRBS1, LTBP1, PNKD, MYO1C, H2BC12, STK38, S100A10
Column: peerj-12-16616-s003.docx-0-Table_S1_Necroptosis-related_gene_list_3
Caption: we searched the GeneCards database (https://www.genecards.org) for the keyword ‘necroptosis’ and obtained 614 NRGs (**Table S1**)  Necroptosis-related gene list  Click here for additional data file

Genes (102): CCT3, CAPZA1, RPL28, RCC2, MYO1D, DYNLL1, WDR77, KRT9, HOOK1, TRA2B, IGF2BP3, MYL6B, SF1, RFWD3, IL24, RPS8, PDIA6, MYO1B, DDX17, SVIL, SRSF7, IGF2BP1, RPL23A, PYCARD, RPS18, MPP1, MYL12A, MRPS12, MAP1LC3A, HNRNPF, PCBP1, RPL23, MYCBP, NUCLEOLIN, MVP, PRPF8, GOSR1, HNRNPM, ATAD3A, RPL26, DNAJA2, HNRNPH3, BANF1, AP2S1, TPM4, H2AC12, ELAVL1, KRT86, RPLP2, CNBP, RIOK1, RNGTT, PAWR, SYNCRIP, LARP1, ADAMTSL4, FIP1L1, DNAJA1, SLC25A10, AP2B1, TRA2A, RPL7, RPS29, BAG2, RPL29, EIF4B, RPS13, MYL6, OBI1, TUBB6, CCNT1, CUL4A, IVNS1ABP, PDLIM7, RPS12, SNRPE, PSMC4, HNRNPH1, RPS23, AGO2, HSPA1B, HNRNPL, SRSF9, SSBP1, RPL3, RPLP1, RPL12, CCT8, RPL9, SRSF1, NME8, RPL6, RPL4, RPL10A, RPS16, KRT2, RPS26, SLC25A6, IQSEC1, CCT6A, BCLAF1, PDIA4
Column: peerj-12-16616-s003.docx-0-Table_S1_Necroptosis-related_gene_list_4
Caption: we searched the GeneCards database (https://www.genecards.org) for the keyword ‘necroptosis’ and obtained 614 NRGs (**Table S1**)  Necroptosis-related gene list  Click here for additional data file

Genes (102): NUDT21, TWF1, KCTD5, AKNA, YTHDC1, HSPBAP1, PPP1R12C, SRSF3, ZKSCAN4, CPSF2, SRP14, PNN, CALML5, ZNF24, RPL17, POF1B, LIMCH1, RBM14-RBM4, RPS25, H1-2, ZFP36, MAIP1, WRNIP1, LRRC59, PKP3, CAPN7, DCD, TNRC6B, GOLGA3, RPL38, ESYT2, PALMD, SRSF6, COPS2, ALYREF, CPSF3, VBP1, SRSF4, RPS27L, UBL4A, THRAP3, RPL34, PRPF40A, TRIP6, ERH, CTAG2, TMOD3, SCYL2, CDC42BPG, RAI14, AMBRA1, MLF2, GLTP, SRRM2, SRSF10, HELQ, LACTB, TRAFD1, ADRM1, GTF3C3, CEP170, TLE6, UBAP2, APOOL, CEP44, PLEKHA5, CRTAM, SERBP1, CPSF6, CARD6, G3BP2, ZSCAN20, SNRPF, AKAP8L, TMEM44, MGA, RBM14, HEMGN, RBM25, YBX1, ATXN2L, RPS4X, RPL39, SEC16A, SACK1D, GCC2, CLINT1, CHTOP, ZNF217, ELP1, SP6, GSDME, ZC3HAV1, FAF2, TANC2, LRRFIP2, HRNR, ZNF146, TXNIP, PREB, OTUD4, ZAN
Column: peerj-12-16616-s003.docx-0-Table_S1_Necroptosis-related_gene_list_5
Caption: we searched the GeneCards database (https://www.genecards.org) for the keyword ‘necroptosis’ and obtained 614 NRGs (**Table S1**)  Necroptosis-related gene list  Click here for additional data file

Paper: PMC10782958
